Paper: PMC11930212
Source: Rummagene, which extracts columns of genes from supplementary tables. Genes are given as human symbols even where the study used another organism, and not in the table's order.

Column: mmc1.docx-3-Abbreviation
Genes (151): ADCY3, ADCY4, ANGPT2, AREG, BHLHE40, BHLHE41, BMAL1, BMP2, BMP8A, BMP8B, CACNA1C, CACNG8, CAMK2D, CCL13, CCL14, CCL16, CCL18, CCL19, CCL2, CCL21, CCL3, CCL5, CCL8, CCN2, CCN5, CD70, CIART, CKLF, CLCF1, CLEC11A, CLOCK, CMTM2, CMTM3, CMTM6, CMTM7, CREB5, CRY1, CRY2, CSF3, CTF1, CTH, CX3CL1, CXCL1, CXCL10, CXCL12, CXCL16, CXCL2, CXCL3, CXCL5, CXCL6, CXCL8, CYTL1, DBP, DKK3, EDN1, FGF13, FGF16, FGF18, FGF2, FGF21, FGF6, FGF7, GDF15, GDF5, GDF7, GMFB, GMFG, GRIA2, GRIN2A, GRN, GUCY1A1, HBEGF, HGF, HK3, HLF, IGF1, IL11, IL12A, IL17B, IL17D, IL1RN, IL33, IL6, INHBA, INHBB, INHBE, ITPR1, JAG1, KITLG, LEFTY2, LIF, LTA, LTB, MDK, MDM2, MIF, MRAS, MTAP, MYDGF, NAMPT, NFIL3, NGF, NOG, NOS1, NPR1, NR1D1, NR1D2, NR4A3, NRG1, NRG4, NTF3, NTN1, NTRK2, OGN, OSGIN1, PDGFA, PDGFB, PER1, PER2, PER3, PGM2, PGM3, PGM5, PLCB1, PLCD3, PLCE1, PPBP, PRKAA2, PRKCE, PRKCQ, PRKD1, PRKG1, PYGB, PYGL, RASD1, RYR2, SCG2, SPP1, TGFB1, TIMP1, TNF, TNFSF10, TNFSF13B, TNFSF14, TNFSF8, TNFSF9, TRIP6, TXLNA, TYMP, VEGFA, WNT2

Column: mmc1.docx-4-Abbreviation
Genes (50): ACAA1, ACAD9, APOO, APOOL, ATP5F1D, CHCHD2, CLPP, CLPX, COX5B, CRAT, DNAJA3, ETFA, FUNDC2, GCSH, GFM1, HINT2, KGD4, MCAT, MFN1, MFN2, MRPL1, MRPL12, MRPL19, MRPL2, MRPL20, MRPL23, MRPL44, MRPL48, MRPL49, MRPL58, MRPS22, MRPS25, MRPS28, MRPS30, MRPS31, MRPS35, NDUFAB1, NDUFB9, NDUFS8, NUBPL, PGS1, PMPCB, PTGES2, RMDN3, SDHA, TIMM50, TSFM, TSPO, UQCR11, YARS2
